Paper: PMC12580772
Source: Rummagene, which extracts columns of genes from supplementary tables. Genes are given as human symbols even where the study used another organism, and not in the table's order.

Column: ccr-25-1648_supplementary_table_s5_suppts5.xlsx-Sheet1-Unnamed_7
Genes (275): ABL1, ABL2, ADARB2, ADGRG4, AFDN, AKT3, ALB, ALK, ALOX12B, ALOX15B, ALOX5, APC, APEX1, AR, ARHGAP35, ARID1A, ARID1B, ARID2, ASXL1, ATM, ATR, ATRX, AXIN1, AXIN2, AXL, B2M, BAP1, BARD1, BCOR, BCR, BRAF, BRCA1, BRCA2, BRIP1, CARD11, CBL, CCN6, CCND1, CCND2, CCND3, CCNE1, CD274, CDH1, CDK12, CDK4, CDK6, CDKN2A, CEBPA, CEP295, CHEK1, CHEK2, CIC, CREBBP, CSF1R, CTCF, CTLA4, CTNNB1, CUL3, CUX1, DAXX, DDR2, DEPDC5, DICER1, DNMT3A, EGFR, EIF4E2, EP300, EPCAM, EPHA3, EPHA5, EPHB1, ERBB2, ERBB3, ERBB4, ERCC5, ERCC6, ESR1, ETV1, ETV4, ETV5, EZH2, FAAP100, FAAP20, FANCA, FANCD2, FANCI, FANCL, FANCM, FAT1, FBXW7, FGF19, FGF3, FGFR1, FGFR2, FGFR3, FGFR4, FLT1, FLT3, FLT4, FOXA1, FZD1, FZD10, FZD5, FZD7, FZD8, GAS6, GATA6, GEN1, GNA11, GNA13, GNAQ, GNAS, GRIN2A, HDAC2, HELQ, HES1, HEYL, HGF, HNF1A, HRAS, IDH2, IGF1, IGF2R, IKBKE, IL7R, INPP4B, IRF1, IRS2, JAK1, JAK2, JAK3, KDM4A, KDM5B, KDM5C, KDM6A, KDR, KIT, KLHL6, KMT2A, KMT2D, KRAS, LGR6, LRP1B, LRP2, LRP5, MAP2K1, MAP2K2, MAP2K4, MAP3K1, MAP4K3, MAPKAP1, MCL1, MDC1, MDM2, MDM4, MED12, MEN1, MERTK, MET, MITF, MLH1, MPL, MRE11, MSH2, MSH3, MSH6, MTOR, MYC, MYCN, NF1, NF2, NKX2-1, NOTCH1, NOTCH2, NOTCH3, NPRL2, NPRL3, NRAS, NSD1, NTRK1, NTRK2, NUMB, PALB2, PAX5, PBRM1, PCDH15, PDCD1, PDCD1LG2, PDGFRA, PDGFRB, PIAS4, PIK3CA, PIK3CB, PIK3R1, PIK3R3, PIM1, PLEKHS1, POLD1, POLE, POLH, POLQ, PPARG, PPM1D, PPP2R1A, PPP2R2A, PPP3CA, PRDM1, PREX1, PREX2, PRKCI, PTCH1, PTEN, PTPN11, PTPRD, RAD18, RAD21, RAD51, RAD51B, RAD54L, RAF1, RASA1, RB1, REV3L, RHOA, RHOB, RICTOR, RNF43, ROBO1, ROBO2, ROS1, RPS6KA3, RPTOR, RSPO4, RUNX1, SESN2, SETD2, SF3B1, SLFN11, SMAD4, SMARCA2, SMARCA4, SMO, SOCS1, SOS1, SOX10, SOX2, SPEN, SRC, STAG2, STK11, SUFU, TEK, TENT5C, TERT, TET2, TGFBR2, TMPRSS2, TNFAIP3, TNFRSF14, TNFRSF1A, TNK2, TOPAZ1, TP53, TP53BP1, TP63, TRAF3, TSC1, TSC2, TSHR, TSHZ2, TYRO3, WEE1, XPA, ZNF217, ZNRF3

Column: ccr-25-1648_supplementary_table_s5_suppts5.xlsx-Sheet1-Unnamed_18
Genes (11): BRCA2, EPB41L4A, EPB41L4B, KCMF1, NFATC3, PBRM1, POLE, RARA, RRP9, SLC45A3, TFB2M
